Paper: PMC9231156
Gene lists read by software from the paper's tables and supplementary files (Rummagene). Names were converted to human gene symbols, whatever the organism studied; row order is not kept.

Column: pharmaceutics-14-01281.nxml--Unnamed_0; pharmaceutics-14-01281.nxml--Formula
Caption: The yield ranged from 71.99% to 88.57%, as shown in **Table 2**  Characterization of spray-dried powderX1F1F2F3F4F5F6F7F8F9
Genes (7): ATP5PF, F2, F3, F5, F7, F8, F9
